Paper: PMC12727366
Source: Rummagene, which extracts columns of genes from supplementary tables. Genes are given as human symbols even where the study used another organism, and not in the table's order.

Column: ct9-16-e00939.nxml-Table_1-Protein
Genes (7): DAD1, UBE2N, LTF, SET, CNDP2, GPI, NR5A1
